Paper: PMC11358204
Gene lists read by software from the paper's tables and supplementary files (Rummagene). Names were converted to human gene symbols, whatever the organism studied; row order is not kept.

Column: HSR2-7-e70022.nxml-Table_1-Participant
Genes (7): ATP5PF, F2, F3, F5, F7, F8, F9
